Gene lists read by software from the paper's tables and supplementary files (Rummagene). Names were converted to human gene symbols, whatever the organism studied; row order is not kept.

Genes (48): AIFM1, AMACR, COXFA4, ECI1, ECSIT, FOXRED1, GAD1, GNPAT, GPAM, HOGA1, IVD, MCCC2, MGST3, MRRF, MT-ND1, MT-ND2, MT-ND3, MT-ND4, MT-ND5, MT-ND6, NDUFA6, NDUFA8, NDUFAF1, NDUFAF2, NDUFAF3, NDUFAF5, NDUFAF6, NDUFAF7, NDUFB1, NDUFB9, NDUFS2, NDUFS4, NDUFS5, NDUFS6, NDUFS8, NDUFV1, NDUFV3, NIPSNAP1, NIPSNAP3A, NPL, NUBPL, OXCT1, PAH, PHYH, POLG, PTCD1, SLC35G2, SUGCT
Column: NIHMS228290-supplement-2.xls-per_variant-Gene_Name
Caption: 6 nuclear-encoded accessory factors that are required for its proper assembly, stability, or maturation (**Supplementary Table 1**)

Paper: PMC2977978
